Paper: PMC7444077
Gene lists read by software from the paper's tables and supplementary files (Rummagene). Names were converted to human gene symbols, whatever the organism studied; row order is not kept.

Column: 13293_2020_322_MOESM1_ESM.docx-2-
Caption: a multicenter, multinational, observational study, a total of 626 HFpEF patients were enrolled between 20**1**  Additional file 1: Supplemental data. Table S1-S3
Genes (7): ACE2, IGFBP3, IL36R, LHB, LPL, NRP1, PLIN1

Column: 13293_2020_322_MOESM1_ESM.docx-3-Unnamed_0
Caption: a multicenter, multinational, observational study, a total of 626 HFpEF patients were enrolled between 20**1**  Additional file 1: Supplemental data. Table S1-S3
Genes (11): ACE2, CA14, CALCA, IGFBP3, IL36R, LEP, LHB, LPL, MB, NRP1, PLIN1

Column: 13293_2020_Article_322.nxml--Individual_biomarker
Caption: the differently expressed circulating proteins in HFpEF are described next and summarized in Table **5**  Overview of the proteins differentially expressed between sexesBasic reportsMore highly expressed in femalesIL1RL2LPLLHBIGFBP3PLIN1Ep-CAMLess expressed in femalesNRP1MMP-3ACE2
Genes (8): ACE2, IGFBP3, IL36R, LHB, LPL, MMP3, NRP1, PLIN1
